Paper: PMC11789598
Source: Rummagene, which extracts columns of genes from supplementary tables. Genes are given as human symbols even where the study used another organism, and not in the table's order.

Column: ADVS-12-2402258-s003.docx-5-Gene
Genes (9): AIFM2, ATF3, BAX, BBC3, CASP9, FAS, GAPDH, SMAD1, TP53

Column: ADVS-12-2402258-s003.docx-6-Gene
Genes (6): AIFM2, ATF3, BAX, BBC3, CASP9, FAS

Column: ADVS-12-2402258-s002.xlsx-Table_S2-Table_S2_Differentially_expressed_genes_after_Smad1_KO_KO_vs_NC
Genes (999): AARS2, ABCA1, ABCC2, ABCC8, ABCE1, ABHD17B, ABHD17C, ABI3BP, ABLIM1, ACP3, ACR, ACTN3, ACTR3C, ACY3, ADAM19, ADAM28, ADAMTS10, ADAMTS19, ADAMTS6, ADAMTS7, ADAP1, ADH6, ADO, ADRA1D, ADRB3, AGER, AIF1, AIG1, AJAP1, AK4, AKNA, AKR1C4, ALDH1A1, ALDH3B2, ALDH5A1, ALDH7A1, ALDH9A1, ALG10, ALPI, ALPK3, AMY1C, ANGPTL1, ANKDD1B, ANKFY1, ANKRD1, ANKRD11, ANKRD18B, ANKRD23, ANKRD49, ANKRD6, ANP32A, ANP32E, ANTXRL, AOPEP, APOL4, APOLD1, APOM, AQP2, AREG, ARHGAP11A, ARHGAP11B, ARHGAP24, ARHGEF17, ARL13A, ARPP21, ARRDC5, ASIC1, ASPH, ATG9B, ATOH8, ATP13A4, ATP5MGL, ATXN3L, AZU1, BACH2, BAIAP2L1, BATF2, BBOF1, BCKDHB, BCO2, BCOR, BEGAIN, BHLHE41, BID, BIRC2, BIRC7, BLID, BMP7, BMP8B, BRS3, BSN, BTBD18, BTNL8, C12orf57, C12orf60, C12orf76, C1QB, C1RL, C1orf226, C1orf74, C2orf15, C2orf69, C4A, C4BPA, C5, C6orf132, C8B, C9orf43, CA3, CAB39L, CACNA1D, CACNA2D3, CALCRL, CALHM3, CAMK1D, CAND1, CAPN3, CARD14, CASP12, CCDC121, CCDC141, CCDC170, CCDC8, CCL14, CCL17, CCL23, CCN4, CCNC, CCNP, CD1B, CD200, CD274, CD33, CD34, CD40, CD6, CD8B, CDC7, CDCA7, CDH9, CDHR2, CDNF, CELSR1, CENPP, CEP162, CEP43, CERS4, CFAP299, CFHR3, CGB5, CGN, CHAC1, CHAF1B, CHD6, CHFR, CHI3L1, CHIA, CHRFAM7A, CHRM3, CHRNA4, CHTF18, CIDEA, CIDEB, CKAP4, CLCA1, CLDN20, CLEC19A, CLEC1B, CLIC2, CLN3, CNPY1, CNTLN, CNTRL, COL15A1, COL1A1, COL21A1, COL4A3, COL5A3, COLQ, COXFA4L2, CPNE9, CPSF4L, CRCT1, CREB1, CREB3L3, CRLF2, CRNKL1, CRYGA, CRYGD, CSTA, CTBS, CTPS2, CTSS, CWC22, CWH43, CXCL1, CXCR1, CYP11A1, CYP39A1, CYP3A43, CYP4A11, CYSRT1, DAAM2, DACH1, DAW1, DCAF17, DCAF4L2, DCAF6, DCBLD1, DCLK1, DCP2, DDAH2, DDX3Y, DDX54, DEFB129, DENND2A, DENND5B, DFFB, DGKE, DHRS12, DHRS2, DHRS3, DIRAS3, DISC1, DLX2, DNAH14, DNAJC4, DNMT1, DOCK8, DPY19L2, DPYSL3, DRC11, DRICH1, DSC3, DST, DTNBP1, DUOXA1, DUT, DUXA, DYNC1I1, DYNC2I1, DYNLT1, DYNLT2B, E2F2, E2F3, EBI3, EBLN2, ECHDC2, EDA, EFCAB8, EGR2, EHD3, EIF2AK2, ELAVL2, ELN, ELOVL1, ENAH, ENO4, ENPP2, EPB41L3, EPHB4, EPHX4, EPSTI1, ERCC4, ERICH6, ERRFI1, ERVV-2, ESCO2, ESPNL, ESR1, ESS2, ETNK1, ETS2, ETV1, EYA1, EZHIP, F3, F8A1, FABP7, FAM107B, FAM151B, FAM156B, FAM163A, FAM174B, FAM185A, FAM186A, FAM194C, FAM20A, FAM221A, FAM25A, FAM43B, FAM47A, FAM47C, FAM50B, FANCD2OS, FBLN1, FBLN5, FBP1, FBXW10B, FBXW12, FCHSD2, FCRL5, FCRLA, FDXACB1, FER1L6, FERMT1, FERMT2, FGD3, FGF8, FGFR1OP2, FGFRL1, FHIP1A, FILIP1, FKBP7, FMNL1, FN1, FOLR3, FOXF1, FOXO6, FRMD3, FRMPD2, FUBP3, FUT9, FXYD3, FYB1, FZD7, GABRE, GABRG2, GALNT5, GALNT6, GAMT, GARIN1B, GATA2, GCM1, GCSAML, GDF15, GDPD1, GHRH, GK, GLCCI1, GLDN, GLI2, GLIPR1, GLIPR2, GLUL, GML, GNAS, GNG2, GNG7, GOLGA8A, GOLM2, GOPC, GPR139, GPR142, GPR157, GPR4, GPR50, GPR6, GRAMD1B, GRAMD2B, GREB1, GRHL1, GRHL3, GRIK2, GRIP1, GRK1, GSG1L, GTF3C6, GTSF1L, H1-1, H1-4, H1-5, H2AP, H2AZ2, H3C10, H3C12, H3C4, HAO1, HAS1, HAUS5, HBA1, HBA2, HCFC2, HDAC11, HEATR4, HERC1, HES2, HFE, HHIPL2, HIF3A, HIRIP3, HLA-DOA, HLA-DPA1, HLA-DPB1, HLA-DRA, HMCN2, HNF1A, HNRNPA1, HORMAD2, HOXB6, HPSE, HSBP1L1, HSPG2, HTR1E, HTR3C, HTR4, HTRA1, HTRA3, HYDIN, HYI, ID1, ID2, ID3, IFI44L, IFNA7, IFT25, IFT54, IGFBP4, IGSF1, IHO1, IKZF2, IL10, IL1A, IL24, ING4, INMT, INSYN2B, INTS6, INTS6L, IPCEF1, IQCJ-SCHIP1, IRX3, ITGA2, ITGA6, ITIH6, ITPRID1, IVNS1ABP, JPH2, JPH4, KALRN, KANK1, KANK4, KAZN, KBTBD3, KCNA7, KCNIP1, KCNJ13, KCNJ15, KCNK9, KCNMB4, KCNRG, KCTD18, KDM4C, KGD4, KIAA0040, KIAA0825, KIAA1958, KIF1B, KIR3DS1, KLB, KLHL6, KLHL8, KLK2, KLK4, KNCN, KPNA1, KRABD5, KRT32, KRT75, KRTAP13-4, KRTAP25-1, KRTAP4-3, KRTAP5-9, KRTAP6-1, KRTAP9-1, KRTCAP3, LAMA4, LAMB4, LAYN, LDHD, LFNG, LGALSL, LILRA1, LIMK1, LMOD3, LOX, LOXHD1, LOXL2, LOXL3, LRG1, LRRC10B, LRRC15, LRRC17, LRRC61, LRRC71, LRRIQ4, LRRN4CL, LY6E, LY6G6C, LY86, LY9, LZTS1, MAB21L1, MAB21L3, MACF1, MAGEC2, MAGEH1, MAGOH, MAMSTR, MAP3K15, MAP3K2, MAP3K7CL, MAP3K9, MAP6, MARCKSL1, MARCO, MASP2, MAT1A, MATN2, MBD5, MCM6, MCTP2, MEGF11, METTL9, MFAP4, MGAM, MGAT5, MGAT5B, MGST2, MICB, MIPEP, MMP19, MMP3, MOGAT2, MORC1, MPL, MPP2, MPRIP, MPZL1, MRGPRF, MRTFB, MS4A14, MS4A18, MS4A8, MSI2, MSRB3, MT1G, MTMR2, MUC22, MUC7, MYB, MYH10, MYH14, MYL7, MYO5C, MYO7A, MYOM1, NAALAD2, NAT8, NDRG1, NEFM, NETO1, NEU4, NFIB, NFKBID, NFKBIE, NHERF2, NID2, NKAIN3, NKX6-3, NLRP6, NMNAT1, NMRAL1, NOS1, NOVA1, NOX1, NPHS2, NPNT, NPSR1, NR0B2, NR4A3, NSG2, NTSR1, OAS2, OBP2B, OGN, OIP5, OLFML3, OPRL1, OR10G2, OR10W1, OR13C5, OR1B1, OR1J1, OR1S1, OR2G3, OR2H2, OR2L8, OR2T8, OR4D10, OR4E2, OR4F15, OR4P4, OR4X1, OR51G1, OR51I2, OR51Q1, OR6K2, OR6K6, OR9H1, ORM2, OSCP1, OTOG, OTOGL, OVGP1, OXER1, P4HA1, PABIR3, PAGE2, PAMR1, PAOX, PAPSS2, PAQR8, PARP11, PARP9, PBX4, PCDH15, PCDH9, PCDHA4, PCDHB1, PCDHB4, PCDHGB2, PCLO, PCOLCE2, PCP4, PCSK1, PCSK5, PCYT1B, PDCL, PDE4B, PDE4D, PDK3, PDZRN3, PEX1, PEX13, PEX3, PEX6, PGAP1, PGGHG, PGLYRP2, PHACTR2, PHF12, PHF20L1, PHLDB3, PIEZO2, PIGV, PIPOX, PITX2, PIWIL1, PKD1L2, PKD1L3, PKHD1, PKN1, PKP4, PLA2G1B, PLA2G4F, PLAGL1, PLCXD2, PLEK2, PLEKHA4, PLEKHA5, PLEKHG4, PLET1, PLIN1, PLPP3, PLXNA2, PLXND1, PM20D1, PMFBP1, PNCK, PNMT, PODXL, POLL, PON1, POU3F2, PPARD, PPFIBP1, PPM1A, PPM1K, PPP1R12B, PPP1R14C, PPP1R1A, PPP1R2, PPP1R3A, PPP2R2B, PPY, PRADC1, PRB1, PRKCG, PRPH, PRR29, PRRG2, PRRG3, PRRT1, PRRX1, PSD3, PSME2, PTGDR, PTGER1, PTGES, PTGIR, PTGS2, PTMA, PTPN4, PTPN6, PTPRJ, PTPRN2, PXMP2, PYCARD, QRICH2, R3HCC1, RAB11FIP4, RAB25, RAB40B, RACGAP1, RALGPS1, RAP1GAP2, RARB, RASSF10, RBFOX2, RBM14, RD3, REC114, RERG, RETN, REX1BD, RFPL4AL1, RGMA, RHOBTB3, RHOQ, RIMKLB, RIPK3, RIT2, RNASEH2B, RNF126, RNF144B, RNF175, RNF223, ROS1, RPAP3, RSKR, RTKN2, RTL8B, RTN4RL1, RUNDC3A, RXFP3, SAMD5, SAP30, SASH1, SAXO6, SBSN, SCAF11, SCAF8, SCARF2, SCG3, SCN5A, SCUBE3, SEC14L2, SEC16B, SECTM1, SEMA4A, SEMA5A, SERPINA10, SERPINB5, SERPING1, SERPINH1, SFRP2, SFTPA1, SH3RF3, SH3TC1, SHC2, SHH, SHISAL2B, SHLD1, SIGLEC11, SIK1, SIRPA, SIRPB1, SIRPG, SLC12A8, SLC16A11, SLC16A4, SLC16A7, SLC22A24, SLC23A3, SLC30A6, SLC35D3, SLC38A12, SLC43A1, SLC4A8, SLC5A10, SLC7A4, SLC7A8, SLC9B1, SLCO5A1, SLCO6A1, SLIT1, SLITRK2, SLN, SLPI, SMAD1, SMAD9, SMARCA5, SMIM7, SMN2, SMOC1, SMOX, SMYD3, SNAI2, SNAP29, SNCA, SNORC, SNRPD3, SNTB2, SOCS5, SOCS7, SORCS3, SORL1, SOS2, SOWAHA, SPAG11B, SPANXC, SPATC1, SPINK1, SPINK8, SPINT3, SPN, SPOCD1, SPOCK2, SPRY1, SPRY3, SPTSSA, SRARP, SRGN, SRP54, SRP9, SRPK2, SSH1, SSPN, STK17A, STOX1, STRC, SULT1C2, SUMO2, SUN1, SUPT20HL2, SURF4, SVIP, SYNDIG1, SYT2, SYTL5, TAAR8, TAF5L, TAS1R1, TAS2R7, TAS2R9, TCHHL1, TCN1, TDO2, TDRD5, TENT5A, TET2, TEX22, TFF3, TFPI, TGFBI, TGIF2LY, THBS3, THEM5, THOC2, TIA1, TIGD4, TIMM8B, TIMP3, TLCD4-RWDD3, TLCD5, TLR4, TMC1, TMCO2, TMEM135, TMEM150B, TMEM185B, TMEM204, TMEM216, TMEM232, TMEM255A, TMEM273, TMEM37, TMF1, TMPO, TMPRSS12, TMPRSS13, TMPRSS4, TNFRSF10C, TNFRSF1B, TNFSF10, TNFSF8, TNS1, TOR3A, TP53I11, TP53TG3C, TPD52L1, TPRG1, TRAF3, TRAM1L1, TRAPPC4, TRAPPC6B, TRIB3, TRIM66, TRIML2, TRMT44, TRPV2, TRPV3, TSKU, TSPAN1, TSPAN15, TSPAN18, TSPAN2, TTBK1, TTC12, TTC23L, TTC39A, TTC39B, TTN, TUBAL3, TUBB8, TULP4, TUSC3, U2SURP, UBE3B, UGT3A2, ULK2, UNC79, USP29, USP48, VASH2, VCF2, VSTM1, VSTM4, VTI1A, VWA5A, WAS, WASF3, WDR31, WFDC11, WFDC2, WIPF1, WNT1, WNT5A, WNT5B, WT1, XYLT1, ZBBX, ZCRB1, ZFPM2, ZGRF1, ZIM2, ZMYM2, ZNF223, ZNF234, ZNF28, ZNF285, ZNF333, ZNF362, ZNF395, ZNF428, ZNF43, ZNF461, ZNF471, ZNF483, ZNF485, ZNF497, ZNF503, ZNF510, ZNF534, ZNF536, ZNF549, ZNF562, ZNF568, ZNF585B, ZNF624, ZNF677, ZNF683, ZNF701, ZNF750, ZNF791, ZNF805, ZNF90, ZSCAN29

Column: ADVS-12-2402258-s002.xlsx-Table_S3-Table_S3_Smad1-regualted_genes_involving_in_different_pathway
Genes (160): ABL1, AHR, AKAP8, ANLN, APBB2, APC, APPL1, ATR, AURKA, BCAP31, BCAR1, BCAT1, BCLAF1, BID, BIRC5, BNIP3L, BRCA1, BTG3, BUB1, BUB1B, CASP3, CASP8AP2, CAV1, CCNA2, CCNG2, CCNT1, CD44, CD74, CDC20, CDC27, CDC45, CDH13, CDK2, CDK5RAP1, CDKN1B, CDKN3, CENPF, CHEK1, CHEK2, CHFR, CIB1, CKLF, CLIC4, CSNK2A1, CTNNB1, CTSC, CUL3, DDX11, DDX47, DHRS2, DIABLO, DIDO1, DIRAS3, DLGAP5, DNM1L, DTYMK, DYRK2, E2F2, ERCC2, EREG, EYA1, FANCG, FASTK, FIS1, FYN, GLI2, GML, GSK3A, GSPT1, GSTP1, HDAC1, HIP1, HMGB2, HYAL2, ITGA6, IVNS1ABP, KATNA1, KIF15, KIF22, KIF23, KPNA2, LAMB1, LAMC1, LATS1, MAD2L1, MADD, MAP3K5, MAZ, MELK, MFF, MIF, MLF1, MPHOSPH9, MSH2, MYH10, NASP, NDC80, NDE1, NEK2, NF1, PAFAH1B1, PAK2, PARK7, PARP9, PDCD10, PFDN1, PIN1, PLAGL1, PLK1, PLPP3, POLE, PPARD, PPP2R1B, PPP3R1, PPP6C, PRC1, PRKDC, PSMD10, PTEN, PTGS2, PTPMT1, PTPN2, PTPRC, RABGAP1, RACGAP1, RACK1, RAD51B, RAD54L, RNF34, RPL11, RTKN2, S100A2, SAA1, SFN, SFRP2, SHH, SIAH2, SKP2, SLIT1, SMAD3, SMC4, SNAI2, SOD1, SRGN, SRPX, STMN1, TARDBP, TENT4A, TIMP3, TLR4, TNFRSF1B, TPX2, TTK, TTN, UBE2K, URI1, VEGFC, WWOX, YWHAZ, ZNF385B

Column: ADVS-12-2402258-s002.xlsx-Table_S3-Unnamed_3
Genes (50): AIF1, ATF3, AZU1, BAG6, BAX, BCL2L11, BCL2L2, BMP7, CASP12, CCNG1, CD34, CDC7, CDKN2A, CHAC1, CIDEB, CITED2, DEPTOR, EDA2R, ENPEP, ERP29, FAF1, FOXC1, GPER1, HYOU1, IL10, IL1A, ING4, MAPK12, NME5, NOX1, NPM2, PHLDA3, PIH1D1, PRELID1, PRKCD, PRSS3, PYCARD, RIPK3, SIK1, SRC, STK4, SYCP1, TCF7L2, TNFRSF10C, TNFSF10, TRIB3, TYROBP, WNT1, XPC, ZNF385A

Column: ADVS-12-2402258-s002.xlsx-Table_S4-Table_S4_List_of_Smad1-regualted_genes_containing_peaks_of_p53_binding
Genes (46): ABLIM1, ARHGAP35, C1QTNF12, CAB39L, COL6A5, DBNDD2, EPHA10, ETV3, FBLN1, FBXW12, FGFR2, FOXC1, GPER1, KAZN, MARCO, MECOM, MUC16, MUC22, MYRF, NFASC, NTSR1, NXPH3, OR6C1, ORM2, PAK1, PAQR8, PDE4C, PKD1L2, PLEC, PLEKHA5, PSG11, QRICH2, RXFP3, SCG3, SDS, SIK1, SLC2A5, TCF7L2, TFF3, TFR2, TNFSF8, TRIM21, VWA2, VWF, XPC, ZSWIM6

Column: ADVS-12-2402258-s002.xlsx-Table_S4-Unnamed_1
Genes (54): ANKRD1, ANKRD31, ATP13A2, C1QTNF12, CAB39L, CHST12, CITED2, COL6A5, DBNDD2, EPHA10, ERICH6, FAM163A, FBXW12, FOXP1, HDAC11, HEATR5A, HHLA1, HINT2, ICOSLG, ITM2A, KANSL1, KAZN, KIAA1217, KIAA1549, KLRF1, MARCO, MAVS, MCF2L, ME3, MUC16, MUC22, MYEOV, NFASC, NXPH3, OR10G2, OR6C1, PAQR8, PKD1L2, PLEKHA5, QRICH2, RBFOX3, RGMA, RXFP3, SAMD4A, SCG3, SCIN, SDS, SIK1, SLC22A17, SLC38A12, TMPRSS12, TNFRSF10C, VWA2, ZSWIM6

Column: ADVS-12-2402258-s002.xlsx-Table_S4-Unnamed_2
Genes (55): ABCA1, ACACA, APBB2, APOM, ATP2B4, BCKDHB, CA12, CACNA1C, COL4A3, CR2, CSF1R, CTSS, DLX2, ELAVL2, EMP1, ESR1, EXT1, F3, FANCC, FAT1, FUT8, GLI2, GML, GNG10, GPR6, GPSM1, GRB14, GRK3, GUCY2F, H1-2, HSPG2, ID2, JAG1, KIF2A, KIFC1, LASP1, LDHB, LIMS1, LPP, MAD2L1, MAP3K4, MAP3K9, MGAT5, MID1, MYO1B, NDUFV2, NIPSNAP2, NRG1, OAZ2, PCBP2, PCDH7, PCDH9, RECK, SMAD9, ZFP36L1

Column: ADVS-12-2402258-s002.xlsx-Table_S4-Unnamed_3
Genes (55): APPBP2, CEP350, CLASP1, CLOCK, CNRIP1, CNTNAP2, COPS8, COQ2, CRYZL1, DLC1, FILIP1, GALNT5, GREB1, GRIP1, HIBCH, HPSE, INTU, KDM2A, MACF1, MGAT4C, MICAL2, MMADHC, MPRIP, MTHFD1L, MYOF, NEDD4L, NPEPPS, OLA1, PDCD6IP, PHF14, POLQ, PPP4R1, PSD3, RAB31, RABGAP1, RAPGEF2, RBFOX2, RNF19A, SLC7A8, SMCHD1, SNRNP35, SNX13, SOCS5, SORCS3, SPEG, TBC1D4, TENT4A, TOPBP1, TRAF3IP2, TSPAN2, UBE2E3, USP39, VGLL4, ZBTB18, ZHX3

Column: ADVS-12-2402258-s002.xlsx-Table_S4-Unnamed_4
Genes (54): ABTB3, AGO3, ANO6, AOPEP, ARFGAP2, ARID2, ARL6IP6, BBOF1, BRIP1, CACNA2D4, CAVIN1, CCDC170, CEP57L1, CMTM7, DCBLD1, DCUN1D5, DPY19L2, DRAM2, ELAPOR2, FAM151B, FOXK1, FRMD3, FUNDC1, HECTD4, HNRNPA3, ITPRID1, KDM2B, KIF18A, KRTAP25-1, LOXHD1, MACROD2, MED30, METTL15, MOB1B, NKX2-4, PLXNA4, PPP1R14C, RGPD5, RMI2, RNF144B, SBF2, SLC71A2, SPRED1, SPTSSA, SYTL3, TMEM200B, TMEM229A, TUBB6, VMA21, XXYLT1, ZNF169, ZNF546, ZNF684, ZNF791

Column: ADVS-12-2402258-s002.xlsx-Table_S4-Unnamed_5
Genes (55): ADAM19, CD83, CRIPT, DHRS3, H3C8, KALRN, KIF23, LITAF, MAP3K13, MAP3K7, NMT2, NR2F2, PCSK5, PDE4B, PDGFA, PER2, PICALM, PITX2, PLCG1, PLXNA2, PNLIPRP2, POLE2, PPIA, PPP1R2, PPP2R5E, PRIM2, PRRX1, PSMD7, PTGFRN, PTPRD, RAD51B, RASA1, RBL2, RBMS1, RFXAP, SCAF11, SLC16A7, SLN, SMARCA2, SNTB1, SOS2, SP3, SPRR2B, SSR1, ST3GAL1, TCF12, TGFBI, TKT, TMPRSS15, TRIM24, TYMS, UBP1, USP4, WNT7A, ZNF236

Column: ADVS-12-2402258-s002.xlsx-Table_S4-Unnamed_6
Genes (53): AASDHPPT, ABHD17B, AJAP1, AK3, ASAP1, BNC2, BPNT2, C1RL, CAMK1D, CAND1, CDK5RAP2, DCUN1D2, DENND1A, DEPDC1, DIP2B, DIPK2B, DRC11, DTWD1, ETNK1, FAM124B, FIGN, FSTL5, GSAP, HP1BP3, INTS13, JADE1, KCNK9, MAGOHB, MBD5, MRPL51, OGFRL1, OSTC, PARP11, PID1, PIEZO2, PIF1, PRKAG2, SAXO6, SH3TC2, SLC2A4RG, SLC30A6, SMC6, SMOC1, TENM2, TENT5A, TMEM135, TMEM181, TNFRSF19, TUT7, WNK1, WWOX, ZDHHC14, ZNF462
